Source: Rummagene, which extracts columns of genes from supplementary tables. Genes are given as human symbols even where the study used another organism, and not in the table's order.

Genes (30): APBB2 CA10 CCSER1 CTNNA3 DMGDH DPF3 EXTL3 FBXW7 GHRL HSPG2 IDE ITGA2 KCNMA1 KHDRBS2 LIPA LRRC1 NME1 NR3C2 PELO PIK3R5 POLR3H PRKDC PTH1R RBP4 ROBO2 SELENOP SHISAL1 SPOCK3 TECTA VTN
Column: animals-14-00236.nxml-Table_2-End

Genes (25): ACTR1A AMPD1 ANKS1A ARMC12 BLTP3A CORIN EPHB2 FER FRAS1 GHRHR KHDRBS2 MDFIC NAAA NFXL1 NPW PAX2 PPEF2 PSD RXFP1 SEPTIN11 SLC26A8 SLC68A1 SNRPC TES TMPRSS4
Column: animals-14-00236.nxml-Table_3-End

Genes (39): ABLIM1 ACSL5 ANKRD44 ARL15 CABLES1 CCT2 CDH2 CHST15 EPHB2 EPS8 FAR2 GHRHR GNAL GPI HECW1 HSPG2 IMMP2L ITGA1 ITGA2 LAMA3 LIMK2 MSRB3 MYRFL NOL4 PADI2 PDE1C PIK3C3 PLCL1 PRMT8 PTPRB SLC44A5 SLC6A15 SP3 SRGAP1 TCF7L2 TRHDE VWF XRCC5 ZNF570
Column: animals-14-00236.nxml-Table_4-Gene

Paper: PMC10812692
